Paper: PMC7471505
Gene lists read by software from the paper's tables and supplementary files (Rummagene). Names were converted to human gene symbols, whatever the organism studied; row order is not kept.

Column: ddaa139.nxml--Individual
Caption: from three individuals (HD1, HD2, HD3) with adult-onset HD who had undergone full-body autopsies (**Table 1**)  HD individuals for analyses of CAG expansion in CNS and peripheral tissuesHD1HD2HD3HD4HD5HD6HD7HD8
Genes (6): HDAC6, HDAC8, HDAC2, HDAC4, HDAC5, HDAC3
